Paper: PMC6555941
Source: Rummagene, which extracts columns of genes from supplementary tables. Genes are given as human symbols even where the study used another organism, and not in the table's order.

Column: 13578_2019_308_MOESM2_ESM.xlsx-Supplemental_Table_S2-Unnamed_0
Caption: obtained from three ZIKV-infected patients, whose clinical features were reported in our previous study [**2**]  Additional file 2: Table S2. Functional categories of the 69 pre-defined antiviral ISGs in vivo
Genes (67): AIM2, APOBEC3C, APOBEC3D, BAG1, BATF2, BST2, BTN3A3, CCR2, CD14, CD247, CD4, CD69, CDK19, CDKN1A, CEBPD, CES1, COMMD3, CREB1, DAPK1, DDIT4, DTX3L, DUSP1, FUT4, GAK, HCFC1, HES4, HLA-B, HLA-C, HLA-E, IDO1, IFI27, IFIT1, IGF1R, IL10RA, IL1B, IRF2, IRF6, JUNB, LGALS9, LGMN, MAFB, MOV10, MYD88, NEDD4, NFIL3, OAS2, OAS3, P2RY6, PML, PSMB9, RHOC, S100A8, SAMD9, SCARB2, SECTM1, SLFN5, SOCS3, SP110, STAT3, STAT6, TAP1, TLR4, TLR7, TNF, TNFRSF1A, TRIM14, TRIM21

Column: 13578_2019_308_MOESM2_ESM.xlsx-Supplemental_Table_S2-Additional_Table_S2_Functional_categories_of_the_69_pre-defined_antiviral_ISGs_in_vivo
Genes (68): AIM2, APOBEC3C, APOBEC3D, BAG1, BATF2, BST2, BTN3A3, CCR2, CD14, CD247, CD4, CD69, CDK19, CDKN1A, CEBPD, CES1, COMMD3, CREB1, DAPK1, DCP1A, DDIT4, DTX3L, DUSP1, FUT4, GAK, HCFC1, HES4, HLA-B, HLA-C, HLA-E, IDO1, IFI27, IFIT1, IGF1R, IL10RA, IL1B, IRF2, IRF6, JUNB, LGALS9, LGMN, MAFB, MOV10, NEDD4, NFIL3, OAS2, OAS3, P2RY6, PML, PSMB9, RHOC, S100A8, SAMD9, SCARB2, SECTM1, SLFN5, SOCS3, SP110, STAT3, STAT6, TAP1, TLR4, TLR7, TNF, TNFRSF1A, TREX1, TRIM14, TRIM21
